Paper: PMC9785216
Source: Rummagene, which extracts columns of genes from supplementary tables. Genes are given as human symbols even where the study used another organism, and not in the table's order.

Column: medicina-58-01803.nxml--Differentially_Expressed_Genes
Caption: in Table 8 and Supplementary Figure S4, respectively, for the non-viral group and in **Table 9**  HUB genes in the HCV group. Connectivity degrees were computed using GeneWalkACTN2ANXA2AURKAAURKBBRCA1CCNB1CDK1CFTRCHEK1CYP1A2CYP3A4EGFENO1EZH2HMGA2IGF1MCM2NME1PCK1PKMPRKDCRECQL4SLC27A2SLC5A1SQSTM1TERTTOP2A
Genes (8): HSF4 HSPA1B HSPB1 BAG3 HSPB9 HSF1 CDC37 HSP90AA1

Column: medicina-58-01803.nxml--Differentially_Expressed_Genes_DEGs
Genes (15): CYP1A2 CYP2B6 CYP2E1 CYP2C8 CYP2C9 CYP3A7 CYP3A4 CYP39A1 CYP2C19 CYP17A1 CYP4V2 CYP7A1 CYP2C18 CYP3A43 CYP3A5

Column: medicina-58-01803.nxml--DEG_1
Genes (13): SLC9A3 SLC44A5 SLC28A2 SLC38A2 SLC2A5 SLC5A1 SLC29A4 SLC38A4 SLC26A6 SLC27A2 SLC22A1 ABCA10 SLC7A9

Column: medicina-58-01803.nxml--DEG_2
Genes (15): SLC67A1 SLC38A4 SLC7A2 SLC25A39 SLC4A2 ABCF1 SLC26A6 SLC14A1 SLC8A1 SLC25A36 SLC6A9 SLC52A2 SLC22A12 SLC6A2 ABCB8

Column: medicina-58-01803.nxml--Gene_Symbol
Genes (27): CYP3A4 ENO1 AURKB SLC27A2 SQSTM1 SLC5A1 MCM2 BRCA1 NME1 RECQL4 EZH2 HMGA2 IGF1 PCK1 CYP1A2 ANXA2 EGF PKM CCNB1 TERT CDK1 CHEK1 AURKA PRKDC TOP2A ACTN2 CFTR
